Gene lists read by software from the paper's tables and supplementary files (Rummagene). Names were converted to human gene symbols, whatever the organism studied; row order is not kept.

Genes (8): ABCC2, ATP7A, ATP7B, GUSB, H6PD, SLC22A2, SLC22A3, SLC31A1
Column: or-55-01-09027.nxml-Table_I-Gene

Paper: PMC12670068
